Paper: PMC6436215 (part 4 of 8)
Gene lists read by software from the paper's tables and supplementary files (Rummagene). Names were converted to human gene symbols, whatever the organism studied; row order is not kept.

Column: 13073_2019_626_MOESM2_ESM.xlsx-PCM-Unnamed_77
Genes (67): DOCK4, ENTPD6, ERC1, GGT6, HADHB, HLA-A, HLA-DPB1, HSD17B12, IFNGR2, IL12RB2, IL18, IL7, IRS2, KRT10, MAML1, MAPK12, MAPK13, MED15, MKKS, MORF4L2, MYH9, NF2, NFATC2, NUDT4, ORC3, PAK6, PHC2, PLD2, PLN, PRKACB, PRKAR1A, PRKCI, PROS1, PSMD6, PTPN6, PTRH2, PYCARD, RET, RPL7L1, RSL1D1, SDHB, SLC2A1, SMAD4, SMURF2, SNAP23, SRD5A3, SRGN, SRP19, STAM2, STARD3, STAT5A, STING1, STX3, SUMO1, TCHH, TIMM9, TNC, TNFRSF1A, TNFSF10, TRA2B, TRIO, TXNL4A, VDR, WDR12, WDR75, XPC, YEATS4

Column: 13073_2019_626_MOESM2_ESM.xlsx-PCM-Unnamed_78
Genes (66): BPNT2, DUSP3, EPHA3, ERCC1, GLUL, HERC2, HLA-DPB1, HLA-DRA, HSPG2, IL12RB2, IL24, IRF5, ITGA1, KRT14, MCM2, MCM8, MMP1, MRPL39, MUC7, MYL6, MYO5B, NR4A1, NRAS, OTUB1, PATJ, PDE4B, PI4K2A, POLR1B, PPP2CB, PRKAG1, PRKAR2B, PTAFR, PTPN23, PTPRS, PYCARD, RFT1, RHOV, RPS12, RRP9, RUVBL1, SLC25A6, SLC2A9, SNAP25, SORBS3, ST14, STAM2, STARD13, STIP1, TAF10, TAF1B, TFF1, TGFB2, TICAM1, TNFRSF9, TOMM70, TRADD, TRPM1, UAP1, UBA7, UBE2D3, UGT2B17, WDR43, XPOT, ZBTB16, ZNF143, ZYX

Column: 13073_2019_626_MOESM2_ESM.xlsx-PCM-Unnamed_79
Genes (64): DYNC1I1, EXOC2, EYA1, GPAA1, HLA-DRB1, HS3ST1, IDH3A, IFNGR2, IL24, IL6R, IRAK2, IRF6, ITGA2, KRT6A, MCM6, MDH1, MOSPD2, MTMR7, MYO6, NAGLU, NDST1, NR4A2, NUP43, PAFAH1B1, PCTP, PHC2, PLEC, POLR3G, PRKAR1A, PRKD1, PTGS1, PTPN12, PTPRZ1, RNF14, RPL30, RPS18, RUNX3, RXRA, SAFB, SLC34A2, SMPD2, SORBS3, SP100, STARD8, STAT1, SUFU, SUOX, TAF1D, TCF7L1, TGFB3, THBS1, TIMP1, TNFSF4, TNIK, TRAP1, TRIO, TUBB4A, UBE2L6, UPF3B, UQCR11, UST, WDR48, YARS1, ZC3H8

Column: 13073_2019_626_MOESM2_ESM.xlsx-PCM-Unnamed_80
Genes (63): ELMO2, EXOSC1, EYA4, GSTO2, HLA-DRB5, HSD17B12, IFNGR2, IGF1R, IMPDH2, IRS2, ITCH, ITGA1, ITGA4, KRT9, MED13, MRPL19, MUC17, MYSM1, NAPRT, NCSTN, NEDD1, OBSL1, PAG1, PDCL, PI3, PIKFYVE, PLK3, PRKAR2B, PRKCD, PRKG2, PTHLH, PTPN2, RAB27A, ROBO2, RPL35A, RPS3A, RUNX3, S100A8, SERBP1, SLAMF7, SNAPC5, SPHK1, SPRR1B, STX4, SYK, TARS1, TBL1X, TEAD2, TGFB1, TJP1, TNFRSF21, TRAF3, TRPM1, TRPM2, UGCG, UQCRH, USF1, UTP15, VAPA, VPS37B, WDR1, YARS2, ZAP70

Column: 13073_2019_626_MOESM2_ESM.xlsx-PCM-Unnamed_81
Genes (61): ENPP2, F2R, FBXO7, GTF3C2, HSPA12A, HSPG2, IGF2R, IL12RB2, ITGA1, ITGA11, ITGA2, ITGA6, LAMA3, MED17, MRPL39, MUC7, MZT1, NECTIN1, NFKB1, NGF, OSMR, PARVA, PDGFA, PISD, PLCG1, PML, POLR1H, PRKG2, PSMB4, PTPRZ1, PXN, REL, RHOG, RPL8, RPS4X, RXRG, S100A9, SIRT1, SLC12A2, SNU13, SPRR3, SRGAP1, STX4, TAF13, TBX5, THBS2, THOC5, TLE4, TLL1, TM7SF2, TOLLIP, TRIO, TRPM4, TRPV4, UTP14C, VAV3, VCL, VLDLR, WDR3, WDR35, XPC

Column: 13073_2019_626_MOESM2_ESM.xlsx-PCM-Unnamed_82
Genes (60): ENTPD6, F2RL2, FCER1G, GUCY1A1, HSPA6, IFI35, IL12RB2, IL24, ITGA3, ITGA4, ITGA6, ITGA7, ITGB4, LAMA5, MFAP1, MRPL42, MX2, NAE1, NECTIN4, NINL, NPAS2, PAX3, PDGFRB, PFN2, PKP1, PLK3, PNPLA3, PSMB4, PSMD6, QDPR, RAC1, RHOD, RHOQ, RPS28, RPS6, SACM1L, SATB2, SDC1, SKP2, SLC13A3, SREBF2, SRGAP3, STAT4, SYNJ2, TCF12, TGFB2, TIMP1, TLR1, TRAF6, TRIM11, TRNT1, TRPV6, TSG101, TYMS, UBXN7, VCP, WARS2, WDR75, WNT10B, ZBP1

Column: 13073_2019_626_MOESM2_ESM.xlsx-PCM-Unnamed_83
Genes (58): EPHA3, FAS, FCGR2A, HNRNPF, IFIT3, IFNGR2, IL24, IL6R, ITGA4, ITGA7, ITGA9, IVL, LAMB3, MGA, MSH6, MYC, NARS1, NPC1, NPL, NT5C2, PFAS, PIK3CD, PKP2, PLD2, PLN, POLR1D, PSMD6, PTPN23, RAB7A, RELA, ROBO1, RPS29, RRP12, S1PR5, SDC4, SHC4, SLC1A4, SLC26A4, STAT6, SUZ12, TALDO1, TBXA2R, TCF4, TF, TIAM2, TLR2, TNC, TSC22D3, TSPO, TSR1, TUBB4A, UROD, USP3, WBP4, WDR43, WDR75, XRCC3, YARS1

Column: 13073_2019_626_MOESM2_ESM.xlsx-PCM-Unnamed_84
Genes (55): EPS15, FBXL5, FGD1, IDH1, IFNGR2, IL12RB2, IL6R, INPP5B, ITGA9, ITGAV, ITGB5, JAG1, LAMC2, MNDA, MTR, NCSTN, NR2C1, NRG1, PAK6, PGM1, PKP3, PLA2G4A, POLE4, POLR3G, PPP1R12A, PSME3, QDPR, RANBP2, RGS19, ROBO2, RPS3A, RUVBL1, SAA1, SFN, SLC25A4, SLC26A6, SREBF2, STX4, TAX1BP3, TCF12, TEAD2, TGFB1, TIMM50, TLR3, TNFRSF1A, TPM4, TYR, UCP2, USP11, UTP15, WDR36, WDR74, WIPF2, WNT5A, ZBTB16

Column: 13073_2019_626_MOESM2_ESM.xlsx-PCM-Unnamed_85
Genes (54): EPS15L1, FBXO27, FYN, IDH2, IGF2R, IL24, IRS2, ITGB1, ITGB5, ITK, JAG2, LAMA1, LCN2, MPHOSPH10, MYBL1, NDUFS3, NSL1, OXTR, PARD6B, PGM3, PKP4, PLA2G6, POLR1D, POLR3H, PPP3CB, PRKAG1, PTPN1, RAP2B, RNF217, RPL14, RRS1, RXRG, SDC1, SF3A3, SLC26A4, SLC27A1, SNW1, ST3GAL4, TCEA1, TCF4, TGFB2, THBS3, TJP2, TNFRSF1A, TOMM22, TRIO, UCP3, UTP6, VAMP3, VCAM1, WNT5B, XRCC4, YARS1, YES1

Column: 13073_2019_626_MOESM2_ESM.xlsx-PCM-Unnamed_86
Genes (51): ERBB3, FBXW11, G6PC3, IL12RB2, IL6R, INHBB, ITGA2, ITGB5, JAK2, JUNB, LAMA1, LCP2, LIMK2, MSH2, MYH10, NFKB1, NSMCE4A, PATJ, PDGFRA, PLA2G10, PLB1, PLCG1, POLR3G, POLR3K, PRKAR1A, PRPF4, PTPN23, RPA1, RPL15, RXRG, SACM1L, SDC4, SEC11C, SLC26A6, SLC35D2, SNRNP40, SPRR1B, ST3GAL5, TGFB2, THBS4, THY1, TNFSF10, TRAP1, TUBG2, UBA52, VAV3, VCAN, WDR12, WIPI1, YARS2, YES1

Column: 13073_2019_626_MOESM2_ESM.xlsx-PCM-Unnamed_87
Genes (48): ESD, FCF1, GAB2, IL24, IMPA1, ITGA3, ITGB8, JUP, KAT2B, LCP2, LEF1, LPAR6, MTF2, NARS1, NSUN6, NUDT4, PCTP, PDGFRB, PLA2R1, PPARA, PPARGC1A, PPP3CB, PRKCD, PRKG2, PSMB7, QDPR, RPF2, RPL3, SATB2, SEC22C, SF1, SFN, SLC27A4, SMUG1, SNW1, ST6GAL1, TGFBR2, TGM1, THY1, TNFSF11, TPM4, TUBB4A, UBE2L6, USP47, VDR, WDR3, WNT10A, WNT5A

Column: 13073_2019_626_MOESM2_ESM.xlsx-PCM-Unnamed_88
Genes (49): ETS1, GAPDHS, GLUD1, IL6R, INPP4B, ITGA6, ITSN1, KAT7, KCTD15, KLF5, LEF1, LGALS3, LPIN1, LPIN3, NAT10, NEDD1, NUDC, PFN2, PHC2, PKP1, PLPP2, PRDX6, PRKAG1, PRKAR1A, PROS1, PSAP, PTHLH, QPRT, RPL11, RXRG, SFRP1, SH3KBP1, SLC4A2, SNU13, SP100, SREBF1, SRSF4, ST6GALNAC2, TICAM1, TNFRSF11B, TNFRSF1A, TRADD, TRIO, TUFM, VPS37A, VWF, WDR36, WNT4, XPO1

Column: 13073_2019_626_MOESM2_ESM.xlsx-PCM-Unnamed_89
Genes (48): EYA1, GBA1, GOPC, INPP5B, IRF2, ITGA9, KIRREL1, KLK2, KRT1, LAMA1, LGALS3, LGALS3BP, LTB4R, MAF, NCAPD3, NSL1, NUP160, PI4K2A, PIGK, PKP2, PLXNB1, PRKACB, PRKAR1A, PRKG2, PTPN1, PTPN23, RAB12, RAP2B, RPL37, SATB2, SH3KBP1, SHC1, SNCA, SP100, SRGAP1, SRSF7, ST8SIA2, SUGP1, TJP2, TPM4, TRADD, TRIP10, TXN2, UBE2D1, WDR43, WNK2, WNT7A, YY1

Column: 13073_2019_626_MOESM2_ESM.xlsx-PCM-Unnamed_90
Genes (47): EYA4, GGT7, GTF2F1, IRF4, IRS2, ITGB4, KIRREL3, KLK3, KRT10, LAMB2, LGALS3BP, LPCAT2, MAGI2, MIB2, NT5M, NUCLEOLIN, NUP54, PKP3, PLAUR, PLK3, PPL, PRKAR1A, PRKAR2B, PSAP, PTPRZ1, PXN, RARB, REL, RPL3L, SEC11C, SLC31A1, SMPD1, SSRP1, ST3GAL4, ST6GAL1, STAT4, STAT5A, TBL1XR1, TLR2, TRIP10, TUBG2, TYR, UNC93B1, USP11, WDR74, WNT7B, WWP1

Column: 13073_2019_626_MOESM2_ESM.xlsx-PCM-Unnamed_91
Genes (45): FBXO7, GHR, GTF2F2, IRS2, ITGA4, ITGB5, KRT14, L2HGDH, LAMB1, LEF1, LPCAT2, LYZ, MCF2, MRPL18, NFRKB, NUDC, NUP88, PKP4, PNPLA3, PPP1R12A, PPP2R5A, PRKCD, PRKD1, PTPRZ1, PYCARD, RAB27A, RELA, RHEB, RPL5, SHC4, SMUG1, SNAP23, ST3GAL5, SUPT16H, TAF10, TFF1, TGM1, TMEM115, TNFRSF25, TSPO, UBA1, USP9X, WDR75, WNT10A, WNT5A

Column: 13073_2019_626_MOESM2_ESM.xlsx-PCM-Unnamed_92
Genes (44): FCER1G, GK, GTF2H3, ISG20, ITGA7, KRT6A, LAMB3, LAMC1, LPCAT2, LYZ, MAF, MBOAT1, MCF2L, MYO6, NOC2L, NUP43, OGT, PLA2G10, POLR1D, PPP2R5E, PRKCA, PRKCE, PSMB7, PYCARD, RAB4B, RGS10, RNMT, RPS12, SLC27A1, SPHK1, SPRY2, ST6GAL1, TAF1D, TGS1, TIGAR, TJP1, TNFSF10, TRPM1, UGCG, VARS1, VCL, WNT5B, WNT7A, XPO5

Column: 13073_2019_626_MOESM2_ESM.xlsx-PCM-Unnamed_93
Genes (42): FCGR2A, GLCE, HEBP1, ITGA2, ITGA9, KRT8, LAMC2, LDHA, LPIN1, MAP1LC3B, MCAT, MCOLN1, MEF2D, NECTIN1, NOL10, NUP93, ORC2, PNP, POLR3G, PRKCI, PRKG2, PXDN, RAB5C, RAP2B, RASA1, RGS19, RPS6KA2, SGPP1, SPRY2, SPTBN1, ST6GALNAC2, TCEA1, TIAM1, TIMP3, TNFSF10, TP73, TUBB4A, VCAM1, WDR1, WDR12, WNT7B, XPOT

Column: 13073_2019_626_MOESM2_ESM.xlsx-PCM-Unnamed_94
Genes (41): FGD1, GLUD2, HIF1AN, ITGA6, KIF3A, KRT9, LCP2, LMAN1, LUM, MCF2L, MDH1, MEF2D, MITF, NECTIN4, NOP56, OAZ2, PAN2, PPL, PRKAG1, PRKCZ, PSMB4, RAB7A, RAP1A, RBCK1, RETSAT, RGS20, RRAGD, SAMM50, SH3GL3, SPTBN1, SRM, ST3GAL5, STAT5A, TFDP2, TLE3, TNRC6B, TRADD, TYR, WDR3, YARS1, ZBTB17

Column: 13073_2019_626_MOESM2_ESM.xlsx-PCM-Unnamed_95
Genes (40): G6PC3, GM2A, HLA-B, ITGA7, KTN1, LAMA1, LDLR, LRP1, MAP2K2, MDH2, MED1, MITF, MMP17, NLRX1, NOP58, ORC3, PARG, PRKAR1A, PRKCI, PSEN1, PTPN23, RAP2C, RHOG, RLBP1, RNF20, RXRG, S1PR3, SATB2, SMAD5, ST3GAL4, STAM2, TAF10, TBC1D4, TGS1, TM7SF2, TSPO, TXN, UGT2B17, WDR46, ZNF521

Column: 13073_2019_626_MOESM2_ESM.xlsx-PCM-Unnamed_96
Genes (39): GAB2, GMPR, HOXA1, ITGA9, LAMA3, LCP2, LGALS3, LRRFIP1, MAP3K3, MED15, MED23, MMP17, MTMR10, NOD1, NUP107, OSBPL9, PARP1, PRKCZ, PSAP, PTGES, PTPRZ1, RGS19, RNASEL, RNF128, RPA1, SATB2, SDC2, SH3KBP1, SMG6, ST6GAL1, STARD13, TCF7, TNRC6C, TOPORS, TRPC4AP, VDR, WWTR1, XRCC5, ZYX

Column: 13073_2019_626_MOESM2_ESM.xlsx-PCM-Unnamed_97
Genes (37): GAPDHS, GNS, HRH1, ITGB4, LAMA5, LEF1, LGALS3BP, LRRK2, MED15, MED24, MED9, MTMR10, MYC, NOTCH1, NUP160, PA2G4, PARP2, PSEN1, PTGS1, PTPRZ1, RHOC, RNMT, RXRG, S100A7, SH3PXD2A, SHC1, SMUG1, SMURF2, ST6GALNAC2, SYDE1, TNIK, TRNT1, TSPO, UPF1, WNT10A, XYLT1, ZBTB16

Column: 13073_2019_626_MOESM2_ESM.xlsx-PCM-Unnamed_98
Genes (35): ATP5MJ, GBA1, GPAT3, HSPA13, ITGB5, LAMB3, LGALS3, LPCAT2, LY96, MEF2D, MYO9B, NOTCH3, NUP188, PAFAH1B1, PBRM1, PTGES, PTK2, PYCARD, RAB4B, RHOQ, S1PR5, SAMM50, SIGIRR, SKAP2, SMARCE1, SNCAIP, ST3GAL4, STAT5A, TGFBR1, TOMM20, TSR1, UGT8, WDR31, WNT4, ZP4

Column: 13073_2019_626_MOESM2_ESM.xlsx-PCM-Unnamed_99
Genes (33): GGCX, GPAT4, IFITM2, LAMB3, LAMC2, LPCAT2, LRRK2, MCFD2, MITF, MMP1, MRPL1, NCK2, NUP54, OASL, PARK7, PCM1, PTGS1, PYCARD, RAPGEF4, RPS6KA2, SAA1, SAT1, SEC22C, SLC12A2, SLC27A1, SOCS5, SPHK1, ST6GAL1, SYCP3, TGFBR2, TRPM1, UBE2D3, WNT7A

Column: 13073_2019_626_MOESM2_ESM.xlsx-PCM-Unnamed_100
Genes (32): GGT7, GPC6, IFITM3, LCN2, LCP2, LPIN1, LYZ, MITF, MMP17, MRPL13, MYO10, NEDD4L, NUP88, P2RY2, PDCD11, PTPN6, RAC1, RPS19BP1, RPS6KA3, SART1, SEPTIN7, SH3KBP1, SLC13A3, SMPD1, SORBS3, SPTLC1, STAT5A, TAF10, TNIK, TRPM3, UBE2V2, WNT7B

Column: 13073_2019_626_MOESM2_ESM.xlsx-PCM-Unnamed_101
Genes (32): GHR, GSN, IL11, LEF1, LIMK2, MAF, MAP1LC3B, MMP14, MMP2, MRPL15, MYO9B, NFATC2, ODC1, P2RY6, PDHB, PFDN2, RAB25, RHOD, RUNX3, RXRG, SHC1, SHC4, SLC16A1, SLC26A4, SMPD2, SPARC, SRP19, STAT6, TAF6, TRPM1, TUBB4A, UBXN7

Column: 13073_2019_626_MOESM2_ESM.xlsx-PCM-Unnamed_102
Genes (33): GK, GSS, IL12A, LGALS3, LTB4R, MAP2K3, MBTPS2, MMP2, MRPL24, MSH3, NCK2, NGFR, NR1H2, ORC1, PAK6, PFAS, PHF21A, RHOD, RND1, SACM1L, SAMM50, SLC26A2, SLC26A6, SLC2A9, SMUG1, SNAP23, SPHK1, SSR3, TAF10, TGFBR1, TYR, UGCG, UPF3B

Column: 13073_2019_626_MOESM2_ESM.xlsx-PCM-Unnamed_103
Genes (32): GLCE, HADHB, IL15RA, LGALS3BP, LYN, MAPKAPK3, MCF2, MRPL58, MVP, MYO10, NDUFB2, NR1H2, NR4A1, ORC2, PATJ, PFN1, PIKFYVE, S100A8, SATB2, SERPINE2, SLC27A1, SMAD5, SNAP23, SP100, SPRY2, STAM2, SYNJ2, TGFBR1, THEM4, USE1, UTP11, UTP20

Column: 13073_2019_626_MOESM2_ESM.xlsx-PCM-Unnamed_104
Genes (31): GLRX, HERC2, IL18, LIF, MAP3K1, MCOLN1, MEF2A, MRPL9, MYH9, NCSTN, NDUFB3, NR4A1, NR4A2, ORC3, PGM1, PI3, PLRG1, S100A9, SGK1, SH3KBP1, SLC35C1, SMARCD3, SOCS2, SPRY2, STAT3, STAT6, TBCB, THEM4, TNFRSF14, UTP3, VAMP3

Column: 13073_2019_626_MOESM2_ESM.xlsx-PCM-Unnamed_105
Genes (32): GLUD2, HEXB, IL1B, LPCAT2, MDH1, MEF2D, MIB2, MRPS14, MYL12A, NDUFS1, NPAS2, NR4A2, OPHN1, PCGF6, PGM3, PISD, PNRC2, SDC1, SH3PXD2A, SLC35D2, SMPD1, SMUG1, SPHK1, STAT5A, STX3, TGFB1, TNFRSF4, TNKS, TUBG2, UTP6, VEGFB, WDR12

Column: 13073_2019_626_MOESM2_ESM.xlsx-PCM-Unnamed_106
Genes (33): GM2A, HIBADH, IL6ST, LPCAT4, MDH2, MITF, MMP7, MRPS7, MYL6, NDUFS2, NUS1, OPHN1, OSBPL1A, PHAX, PKP1, PLRG1, POLG2, SDC4, SFN, SLC27A1, SNAP23, SP100, SPP1, SRSF4, SUCLG2, TAF10, TGFB1I1, TNFSF4, TNRC6B, UAP1, WARS1, WASF3, WDR3

Column: 13073_2019_626_MOESM2_ESM.xlsx-PCM-Unnamed_107
Genes (32): GMPR, HLA-DPB1, IL7, LPIN3, MITF, MMP1, MRPS9, MYLK, NDUFS3, OSBPL1A, PAG1, PALS1, PFKM, PIKFYVE, PKP2, POLE, POLI, SELENOI, SLC35C1, SOCS2, SPRR1B, SPRY1, ST3GAL4, TAX1BP3, TBC1D7, TCF7, TGFB2, TNKS, TPCN2, UBE2L6, WDR3, WIPI1

Column: 13073_2019_626_MOESM2_ESM.xlsx-PCM-Unnamed_108
Genes (31): GNS, HLA-DQA1, IL7R, LYZ, MMP17, MOSPD2, MRRF, MYL12B, MYO1C, NDUFS7, PAG1, PARVB, PGK2, PIN1, PKP3, POLR1D, PPA1, SEMA4A, SLC35D2, SOCS5, SPRR3, SPRY2, ST6GAL1, TBP, THBS1, TICAM1, TNRC6B, TRAF6, TRPC4AP, UCHL1, WDR36

Column: 13073_2019_626_MOESM2_ESM.xlsx-PCM-Unnamed_109
Genes (30): GPAT3, HLA-DRA, IMPDH2, MAP1LC3B, MON1B, MSX2, MTMR6, MYO6, NDST1, NFATC2, PAX3, PGM1, PLA2G10, PLCG1, POLR3D, PPA2, SFN, SMPD1, SPHK1, SRGAP3, ST3GAL4, ST6GALNAC2, TEAD2, THBS2, TIMP3, TSPO, UGCG, WASL, WDR75, XPC

Column: 13073_2019_626_MOESM2_ESM.xlsx-PCM-Unnamed_110
Genes (29): GPAT4, HLA-DRB1, IRAK2, MEF2A, MT-ND1, MYO9B, NAPRT, NCK2, NECAP2, NPL, PHC2, PHLPP1, PIK3CD, PLA2R1, POLI, POLR3G, PPIH, SGPL1, SMPD2, SRR, ST3GAL5, ST6GALNAC1, STAT5A, TGFB1, THBS3, TNIK, VTA1, WASL, XPOT

Column: 13073_2019_626_MOESM2_ESM.xlsx-PCM-Unnamed_111
Genes (29): GPC6, HLA-DRB5, IRF1, MEF2D, MUC5B, NCK2, NECTIN1, NEDD4L, NF2, OPHN1, PIK3CD, PLA2G4A, PLB1, PLD2, POLR3D, POLR3GL, PRMT3, SGPP2, SP100, ST6GAL1, STARD13, STARD3, STAT6, TGFBR1, TIAM2, TRPM1, WIPF3, WLS, XRCC5

Column: 13073_2019_626_MOESM2_ESM.xlsx-PCM-Unnamed_112
Genes (28): GSN, HSPA12A, ITGA3, MITF, MUC6, NDUFAF3, NECTIN4, NFATC2, OSBPL1A, OSMR, PLA2G4A, PLA2G6, PLCG1, PLPP2, POLR3G, PRMT6, PRPF38A, SPRR1B, ST3GAL4, ST6GALNAC2, STARD5, STARD8, SUCLG2, TIMP3, TLE4, TRPV4, WNT5A, YARS1

Column: 13073_2019_626_MOESM2_ESM.xlsx-PCM-Unnamed_113
Genes (27): GSS, IFNGR2, ITSN1, MMP1, MUCL1, NDUFB3, NET1, NR1H2, P4HA2, PAG1, PLA2G6, PLAUR, PLK3, PLXNA1, POLR3GL, PRPF3, RAB2B, SPRR3, ST3GAL5, STAT5A, STING1, SYK, TAF1B, TLN1, TLR2, TSG101, WNT5B

Column: 13073_2019_626_MOESM2_ESM.xlsx-PCM-Unnamed_114
Genes (26): GSTM4, IL12RB2, KARS1, MMP14, MYO6, NDUFS1, NLRX1, NR4A1, P4HA3, PAX3, PLAUR, PLB1, PLXNA2, PMM1, PPP1CC, PRPF38A, RAD17, SPTLC2, ST6GAL1, STX3, TGFBR1, TGM1, TNFRSF1A, TOLLIP, TUBB4A, YWHAE

Column: 13073_2019_626_MOESM2_ESM.xlsx-PCM-Unnamed_115
Genes (25): HABP4, IL24, LPAR1, MMP17, NDUFA10, NDUFS2, NOD1, NR4A2, P4HB, PIK3CD, PLB1, PLXNB1, PNPLA3, PPP3CB, PRKCD, PRPF4, RBMX, SRGAP3, ST6GALNAC2, THBS2, TJP2, TNFRSF9, TRAF6, TYR, YWHAQ

Column: 13073_2019_626_MOESM2_ESM.xlsx-PCM-Unnamed_116
Genes (26): HADHB, IL6R, LPAR3, MON1B, NDUFAB1, NDUFS3, NOD2, OTUB1, PAK3, PLA2G4A, PPL, PREX1, PRKCD, PRKD1, PROS1, PRPF40A, REV3L, STARD3, STAT5A, THBS4, TIMP3, TNFRSF10A, TNFSF4, TRAF3, TSPO, VPS37B

Column: 13073_2019_626_MOESM2_ESM.xlsx-PCM-Unnamed_117
Genes (26): HERC2, IMPA1, MAP2K4, MX2, NDUFB1, NDUFS7, NOTCH3, PAG1, PAPSS2, PLB1, PPP1R13B, PRKAG1, PRKCE, PRKDC, PSMA4, PTDSS2, RNF20, STARD5, TAF10, TLN1, TMED3, TNFRSF21, TRIM5, TRIO, UBE2B, WIPI1

Column: 13073_2019_626_MOESM2_ESM.xlsx-PCM-Unnamed_118
Genes (24): HEXB, IMPDH1, MAP4K4, NCK2, NDUFB10, NEDD4L, OAS1, PARVA, PAX3, PNPLA3, PPP1R13L, PRKAR1A, PROS1, PRPF38A, PSMA8, PTPN23, RNGTT, STAT4, TNFSF10, TNRC6B, TRIO, TTF1, TUBB, XYLB

Column: 13073_2019_626_MOESM2_ESM.xlsx-PCM-Unnamed_119
Genes (24): HIBADH, INPP4B, MME, NDUFB4, NEDD4L, NFATC2, ORMDL2, PDAP1, PHC2, PRKCD, PRKCI, PROS1, PRPS1, PSMD12, PTPN23, PXN, RNPC3, TGM1, TNNI2, TSPO, TUBG2, TXLNA, TXNRD1, UAP1

Column: 13073_2019_626_MOESM2_ESM.xlsx-PCM-Unnamed_120
Genes (24): HIPK2, INPP5B, MMP1, NDUFB9, NFATC2, NPL, ORMDL3, PDGFA, PIK3CD, PRKCZ, PRKG2, PSAP, PSMB4, PSME4, PTPRZ1, RAB27A, ROBO1, TJP1, TRADD, TXN, UBE2L6, UGCG, UGT8, ZFPM1

Column: 13073_2019_626_MOESM2_ESM.xlsx-PCM-Unnamed_121
Genes (22): HLA-DPB1, IRS2, MMP10, NDUFS2, NFKB1, P2RY2, PAG1, PFKFB3, PLA2G4A, PRKD2, PSMB4, PSMB7, PTBP1, RAB27A, RAB4B, ROBO2, TJP2, UBE2G1, UGCG, UROD, VAV1, WASL

Column: 13073_2019_626_MOESM2_ESM.xlsx-PCM-Unnamed_122
Genes (23): HLA-DQA1, ITGA7, MMP2, NFIA, NPAS2, P2RY6, PAX3, PFKP, PLAUR, PSEN1, PSMB7, PSMD8, PTGES3, RAB4B, RAB5C, RAB7A, RPA1, TLR2, UBE2V2, USP11, VAV3, VCL, WIPF3

Column: 13073_2019_626_MOESM2_ESM.xlsx-PCM-Unnamed_123
Genes (22): HLA-DRA, ITGA9, MMS19, NOS2, NR1D1, PAK6, PICALM, PIK3CD, PLB1, PSMD6, PTAFR, PTTG1, RAB5C, RAB7A, RAN, RASGRP3, RPA2, UBXN7, USP47, VAV3, WDR1, WNT4

Column: 13073_2019_626_MOESM2_ESM.xlsx-PCM-Unnamed_124
Genes (22): HLA-DRB1, KDSR, NR1H2, NSMCE2, PALS1, PARD6B, PIGK, PIKFYVE, PLK3, PTDSS2, PTGES, PYGO1, RAB7A, RALB, RANBP2, RHOQ, RPRD1A, UST, VAMP3, WWP1, XDH, ZYX

Column: 13073_2019_626_MOESM2_ESM.xlsx-PCM-Unnamed_125
Genes (18): HLA-DRB5, KIF3A, MRPL39, NR4A1, PAFAH1B3, PATJ, PIP4K2A, PNPLA3, PTGS1, PTPN1, RALB, RAP1A, RBMX, RHOG, ROPN1, VAMP7, VAPA, ZFP36

Column: 13073_2019_626_MOESM2_ESM.xlsx-PCM-Unnamed_126
Genes (18): HOXD3, LAMA1, MT2A, NR4A2, PAFAH2, PCTP, PKM, PLA2G4A, PPP1R15A, PTHLH, PYGO1, RARS2, RCC2, RHOBTB2, RHOQ, SAMM50, SF3A1, WDR5

Column: 13073_2019_626_MOESM2_ESM.xlsx-PCM-Unnamed_127
Genes (18): HSPA12A, LCP2, MTREX, OAS1, PDGFB, PGR, PLAUR, PLB1, PRKCD, PTPN13, RAP2B, REV3L, RHOG, RIOK1, RNF128, SDHC, SF3A3, WNT5A

Column: 13073_2019_626_MOESM2_ESM.xlsx-PCM-Unnamed_128
Genes (18): IFNGR2, LEF1, MYH10, OASL, PHB1, PI3, PNPLA3, PPP1R12A, PROS1, PYCARD, RHOQ, RIMKLB, RMI1, RNF2, RXRG, SHC4, SIRT4, WNT5B

Column: 13073_2019_626_MOESM2_ESM.xlsx-PCM-Unnamed_129
Genes (18): IL12RB2, LPCAT2, MYH9, PAG1, PHKG2, PISD, PPP2CB, PRKCD, PTPN12, RAC1, RNF128, RNF2, RNMT, RNPC3, SAT1, SLAMF7, SMARCA5, YAP1

Column: 13073_2019_626_MOESM2_ESM.xlsx-PCM-Unnamed_130
Genes (18): IL24, LPIN1, MYL12A, PAX3, PIGM, PKP1, PRKAG2, PROS1, PTPRZ1, RAD9A, RNF8, RPA2, RPL14, RXRG, SERPIND1, SLC26A4, SMC3, YES1

Column: 13073_2019_626_MOESM2_ESM.xlsx-PCM-Unnamed_131
Genes (17): IL6R, MAF, MYO1C, PDCD6IP, PIK3R3, PKP2, PSAP, PTGER2, PYCARD, RHOD, ROBO1, RPF1, RPL15, SAT1, SLAMF7, SLC26A6, SMC6

Column: 13073_2019_626_MOESM2_ESM.xlsx-PCM-Unnamed_132
Genes (16): ILK, MBTPS2, NFKB2, PIK3CD, PKP3, QDPR, RAB27A, RAB29, RHOV, ROBO2, RPF2, RPL27A, SHC4, SLC26A4, SLC27A1, SMNDC1

Column: 13073_2019_626_MOESM2_ESM.xlsx-PCM-Unnamed_133
Genes (17): IMPA1, MCF2, NFKBIE, PKP4, PLA2G12A, PLA2G4A, RAB27A, RAB7A, RASA1, RNASEL, RPA1, RPL3, RPL5, SLC26A4, SLC26A6, SLC27A3, SNAPC3

Column: 13073_2019_626_MOESM2_ESM.xlsx-PCM-Unnamed_134
Genes (17): BPNT2, MCOLN1, NIP7, PLA2G10, PLA2G3, PLAT, RAB3A, RELN, RHOG, RNF135, RPA2, RPS4X, RRP1, SLC26A6, SLC4A2, SNRNP40, SPTBN1

Column: 13073_2019_626_MOESM2_ESM.xlsx-PCM-Unnamed_135
Genes (17): IMPDH2, MDH1, NLRP1, PLA2G4D, PLAUR, PNPLA7, RAB4B, RHEB, RHOJ, RNF7, RPS6KA2, RSL24D1, SDC2, SLC7A1, SMPD1, SNRPA1, SQSTM1

Column: 13073_2019_626_MOESM2_ESM.xlsx-PCM-Unnamed_136
Genes (17): INPP4B, MITF, NLRP3, PLA2R1, PLB1, POLE, RAB5C, RHOBTB1, RNF128, RTF1, S100A8, SEC13, SF3A1, SMPD2, SNRPG, SPTBN1, STAT6

Column: 13073_2019_626_MOESM2_ESM.xlsx-PCM-Unnamed_137
Genes (17): INPP5B, MMP17, NOB1, PLD1, PML, POLR3E, RAB7A, RHOC, RUVBL1, RXRG, S100A9, SIN3B, SIRT1, SNW1, SPTBN1, SQSTM1, STX3

Column: 13073_2019_626_MOESM2_ESM.xlsx-PCM-Unnamed_138
Genes (17): IRS2, MOSPD2, NR3C1, PLPP2, PPA1, PRKCD, RASGRP3, RHOJ, SAFB, SAT1, SDC1, SIRT4, SLC27A1, SREBF2, SRRM1, STARD13, SUCLG2

Column: 13073_2019_626_MOESM2_ESM.xlsx-PCM-Unnamed_139
Genes (17): ITGA4, MYO10, NUP54, PLXNB1, PPA2, PROS1, RHOQ, RPS19BP1, SDC4, SERPIND1, SET, SLC35D2, SMAD2, SRSF1, STAT6, TCF7, TF

Column: 13073_2019_626_MOESM2_ESM.xlsx-PCM-Unnamed_140
Genes (17): ITGA7, MYO9B, OLR1, PNP, PPP2R5C, PTPN23, RIPK2, SACM1L, SEMA4A, SF3B5, SFRP1, SMAD4, SMARCD3, SRSF11, STX3, TF, TIMM50

Column: 13073_2019_626_MOESM2_ESM.xlsx-PCM-Unnamed_141
Genes (17): ITGA9, NCK2, OSMR, PPL, PPT1, PTPRB, RRAGA, SAMM50, SFN, SH3KBP1, SLBP, SNRPB2, SRSF4, SUCLG2, SUMO1, TGFBR2, TNIK

Column: 13073_2019_626_MOESM2_ESM.xlsx-PCM-Unnamed_142
Genes (17): ITGB5, NFATC2, OTUB1, PPP2R5A, PSMD3, PTPRZ1, SAT1, SDC2, SHC1, SMARCA5, SOCS2, SPRR1B, SUGT1, TAF12, TF, THBS2, TOMM7

Column: 13073_2019_626_MOESM2_ESM.xlsx-PCM-Unnamed_143
Genes (17): ITK, NGFR, PANX1, PPP2R5E, RAB1A, RAB4A, SDC4, SH3KBP1, SHC4, SMC3, SORBS1, SPRR3, SYF2, TAF13, TGFBR2, TICAM1, TRPM1

Column: 13073_2019_626_MOESM2_ESM.xlsx-PCM-Unnamed_144
Genes (17): KDSR, NLK, PDGFRB, PRKCI, RAB27A, RCOR1, SEC24D, SHC4, SLC27A1, SNRNP200, SP100, SRC, TAF1B, TBCB, TICAM1, TIMP3, TUBB4A

Column: 13073_2019_626_MOESM2_ESM.xlsx-PCM-Unnamed_145
Genes (17): KIRREL1, NT5M, PHAX, PRKCZ, RAB4B, RHOB, SEC31A, SLAMF7, SLC30A7, SNRNP40, SRGAP3, SSR3, TAF1D, TBCE, TIMP3, TNIK, TYR

Column: 13073_2019_626_MOESM2_ESM.xlsx-PCM-Unnamed_146
Genes (17): LAMA1, NUDT16, PLAUR, PSEN1, RAB5C, RHOH, SFRP1, SLC25A11, SNRPD1, SPRY2, ST3GAL4, STAT3, TCEA1, TGFBR1, TNIK, TOLLIP, VEGFB

Column: 13073_2019_626_MOESM2_ESM.xlsx-PCM-Unnamed_147
Genes (17): LAMP2, OPHN1, PML, PTAFR, RAB7A, RHOV, SHC1, SLC26A2, SNRPF, SPTBN1, ST6GAL1, STAT4, TET2, THOC1, TOLLIP, TOM1, WASL

Column: 13073_2019_626_MOESM2_ESM.xlsx-PCM-Unnamed_148
Genes (17): LCP2, OSBPL1A, PPP1R12A, PTGES, RHOG, RORC, SLC26A2, SLC26A4, SRSF10, STAM2, STAT5A, TGM1, THOC5, TNKS, TOM1, TRPM1, WIPI1

Column: 13073_2019_626_MOESM2_ESM.xlsx-PCM-Unnamed_149
Genes (17): LEF1, PAG1, PPP3CB, PTGS1, RNASEL, SDHC, SLC27A1, SLC35B3, SRSF11, STAT6, TADA3, THOC6, TJP2, TNRC6C, TRPM1, TRPV4, XYLT1

Column: 13073_2019_626_MOESM2_ESM.xlsx-PCM-Unnamed_150
Genes (16): LPCAT2, PAX3, PRKAG2, PTGS2, RNF128, SLC27A3, SLC27A5, SLIT2, SRSF2, TAF10, TF, TLR2, TNKS, TOP3A, TRPV4, TSG101

Column: 13073_2019_626_MOESM2_ESM.xlsx-PCM-Unnamed_151
Genes (16): LPIN1, PDE4B, PSMA5, PTK2, RXRG, SLC35A1, SLIT3, SMPD1, SRSF7, TBC1D1, TGFBR2, TLR3, TSG101, TSR1, TTF1, TUBB4A

Column: 13073_2019_626_MOESM2_ESM.xlsx-PCM-Unnamed_152
Genes (15): LTBR, PFKM, PSMB6, PTK6, S100A10, SMAD1, SMAD5, SNAP23, SSB, TBC1D20, TICAM1, TNFRSF21, TUBB2B, TUBB4A, TXK

Column: 13073_2019_626_MOESM2_ESM.xlsx-PCM-Unnamed_153
Genes (16): MAF, PGK1, PSMB7, PYCARD, SAT1, SMARCA5, SMPD1, SPP1, STAG1, TBC1D4, TIMP3, TNFRSF25, TUBGCP4, TXK, TYMS, TYR

Column: 13073_2019_626_MOESM2_ESM.xlsx-PCM-Unnamed_154
Genes (15): MAGI2, PGM1, PTHLH, RAD9A, SERPIND1, SMARCD2, SNX9, SPRY2, SURF6, TBC1D7, TNFRSF10D, TNFSF10, TYR, UBA2, UBE2B

Column: 13073_2019_626_MOESM2_ESM.xlsx-PCM-Unnamed_155
Genes (16): MBTPS2, PIKFYVE, PTPN14, RALBP1, SH3KBP1, SMARCE1, SORBS3, SPTBN1, SUZ12, TF, TNIK, TP73, UBA52, UBE2B, UBXN7, VAMP3

Column: 13073_2019_626_MOESM2_ESM.xlsx-PCM-Unnamed_156
Genes (16): MCOLN1, PIP4K2A, RAP1A, RHOD, SHC4, SOX4, SP100, STX3, TAF2, THBS2, TRADD, TRPM1, UBE2G1, UPF3B, VAMP3, VPS37B

Column: 13073_2019_626_MOESM2_ESM.xlsx-PCM-Unnamed_157
Genes (16): MDH1, PLA2G4A, RARS1, RHOF, SLC17A6, SPARC, SRD5A3, SUCLG2, TAF5, THEM4, TRAF7, TRPV4, UBE2V2, USP24, VPS37B, WIPI1

Column: 13073_2019_626_MOESM2_ESM.xlsx-PCM-Unnamed_158
Genes (16): MITF, PLA2G6, RASA1, RHOV, SLC27A1, SPP1, SRGAP3, TCF7, TCP1, TIGAR, TSG101, UBE2G1, USP13, USP33, WIPI1, XYLT1

Column: 13073_2019_626_MOESM2_ESM.xlsx-PCM-Unnamed_159
Genes (15): MOSPD2, PLB1, RHOG, RNASEL, SLC35C1, SQSTM1, TBL1XR1, TF, THRAP3, TIMP3, TUBB4A, USP14, USP34, VANGL2, XYLT1

Column: 13073_2019_626_MOESM2_ESM.xlsx-PCM-Unnamed_160
Genes (14): MTMR10, PLCG1, RND1, S1PR1, SLC35D2, SRGAP1, TET2, THBS2, TIMELESS, TNFAIP6, TXK, USP33, UTP11, VAV3

Column: 13073_2019_626_MOESM2_ESM.xlsx-PCM-Unnamed_161
Genes (14): MTMR6, PNPLA3, RTKN, S1PR5, SLC7A1, SRI, TFF1, TIMM50, TNFRSF14, TRA2B, TYR, UTP11, UTP6, WNT10A

Column: 13073_2019_626_MOESM2_ESM.xlsx-PCM-Unnamed_162
Genes (14): MTX2, PRKCD, S100A8, SAA1, SNAP23, STAM2, TFRC, TMED3, TNKS, TRMT61B, VLDLR, VPS37B, WBP4, WNT4

Column: 13073_2019_626_MOESM2_ESM.xlsx-PCM-Unnamed_163
Genes (14): MYO10, PRKCE, S100A9, SALL4, SP100, STARD13, TGFB3, TNIK, TRPC4AP, TTF1, WDR12, WDR3, WIPI1, WNT7A

Column: 13073_2019_626_MOESM2_ESM.xlsx-PCM-Unnamed_164
Genes (13): MYO9B, PROS1, SDC1, SEPTIN7, SPRY2, STARD8, TOMM22, TOP2B, TRPV4, TXNL4A, WDR3, WDR36, WNT7B

Column: 13073_2019_626_MOESM2_ESM.xlsx-PCM-Unnamed_165
Genes (13): ASPNAT, PSAP, SDC4, SF3A3, SQSTM1, STEAP3, TOMM7, TSPO, TXNL4A, U2AF1, WDR46, WDR75, ZFP36

Column: 13073_2019_626_MOESM2_ESM.xlsx-PCM-Unnamed_166
Genes (12): NCK2, PTPRS, SELENOI, SHC1, STAT5A, STX4, TRPM1, UBA3, UCHL5, UCP2, XPC, XRCC5

Column: 13073_2019_626_MOESM2_ESM.xlsx-PCM-Unnamed_167
Genes (12): NDUFAF3, PTPRZ1, SEMA4A, SIKE1, STAT6, SUCLG2, TRPM3, UBE2E1, UGT2B17, WDR3, XRN1, YES1

Column: 13073_2019_626_MOESM2_ESM.xlsx-PCM-Unnamed_168
Genes (11): NDUFAF5, PYGO1, SFN, SLC16A1, STX3, SUMF1, TUBB4A, UMPS, WDR33, XPC, YARS1

Column: 13073_2019_626_MOESM2_ESM.xlsx-PCM-Unnamed_169
Genes (10): NDUFB2, RAB27A, SGMS2, SLC16A3, SYNJ2, TCF7, TXN2, UQCRB, WDR43, ZNF143

Column: 13073_2019_626_MOESM2_ESM.xlsx-PCM-Unnamed_170
Genes (9): NDUFB3, RAB4B, SGPL1, SMAD3, TANK, TCIRG1, TYR, UQCRC2, WDR5

Column: 13073_2019_626_MOESM2_ESM.xlsx-PCM-Unnamed_171
Genes (9): NDUFB7, RAB7A, SGPP2, SNAP23, TGFB1, TICAM1, USF1, VEGFB, WDR75

Column: 13073_2019_626_MOESM2_ESM.xlsx-PCM-Unnamed_172
Genes (9): NDUFS1, RASGRP3, SLC50A1, SNW1, TGFB2, TIMP3, VAV3, WIF1, WIPI1

Column: 13073_2019_626_MOESM2_ESM.xlsx-PCM-Unnamed_173
Genes (9): NDUFS3, RHOJ, SOCS2, SPRR1B, TGFBR2, TNIK, VPS72, WNK4, XPO1

Column: 13073_2019_626_MOESM2_ESM.xlsx-PCM-Unnamed_174
Genes (9): NFATC2, RHOQ, SOCS5, SPRR3, TGOLN2, TRPM1, WWP1, XRCC5, ZAP70

Column: 13073_2019_626_MOESM2_ESM.xlsx-PCM-Unnamed_175
Genes (8): OPHN1, ROBO1, SORBS3, SPTLC1, THBS1, TRPV4, XRCC3, YEATS4

Column: 13073_2019_626_MOESM2_ESM.xlsx-PCM-Unnamed_176
Genes (6): OSBPL1A, SACM1L, SP100, SPTLC2, THBS2, TSG101

Column: 13073_2019_626_MOESM2_ESM.xlsx-PCM-Unnamed_177
Genes (6): PAG1, SAMM50, SRC, SRSF4, THBS3, TUBB4A

Column: 13073_2019_626_MOESM2_ESM.xlsx-PCM-Unnamed_178
Genes (6): PAK3, SEC22C, SRGAP3, STAT4, TIAM2, TYR

Column: 13073_2019_626_MOESM2_ESM.xlsx-PCM-Unnamed_179
Genes (6): PAX3, SHC1, STARD3, STK4, TLE4, VAMP3

Column: 13073_2019_626_MOESM2_ESM.xlsx-PCM-Unnamed_180
Genes (6): PDE4B, SHC4, STARD5, SUGT1, TLN1, VPS37B

Column: 13073_2019_626_MOESM2_ESM.xlsx-PCM-Unnamed_181
Genes (6): PFAS, SLAMF7, STAT3, TAF12, TNC, WIPI1

Column: 13073_2019_626_MOESM2_ESM.xlsx-PCM-Unnamed_182
Genes (5): PFKM, SLC26A2, STAT4, TAF13, TNFRSF11B

Column: 13073_2019_626_MOESM2_ESM.xlsx-PCM-Unnamed_183
Genes (5): PGK1, SLC26A4, TAF1A, TALDO1, TNFRSF1A

Column: 13073_2019_626_MOESM2_ESM.xlsx-PCM-Unnamed_184
Genes (5): PGM1, SLC27A1, TAF1B, TAX1BP3, TNFRSF9
